Paper: PMC10755342
Source: Rummagene, which extracts columns of genes from supplementary tables. Genes are given as human symbols even where the study used another organism, and not in the table's order.

Column: v1.xml-Table_1-Gene
Genes (8): EFEMP2, ELN, FBN1, LOX, MMP2, MMP9, TIMP1, TIMP2
